Paper: PMC5413951
Gene lists read by software from the paper's tables and supplementary files (Rummagene). Names were converted to human gene symbols, whatever the organism studied; row order is not kept.

Column: ncomms15089-s6.xlsx-node-KEY
Caption: Supplementary Data 5TF interactions in each adult tissue and top 30 differentially expressed TFs. Related to Figure 6
Genes (589): AEBP1 AEBP2 AHR AHRR ALX1 ALX4 AR ARID1A ARID1B ARID2 ARID3A ARID5A ARNT ASCL1 ASCL2 ASCL3 ATF1 ATF2 ATF3 ATF4 ATF7 ATOH1 BACH1 BACH2 BARX2 BATF BATF3 BAZ2A BAZ2B BCL11A BCL11B BCL6 BCL6B BDP1 BHLHA15 BHLHE40 BHLHE41 BMAL1 BMAL2 BNC2 BPTF CARHSP1 CBFB CBX2 CDC5L CDX1 CDX2 CEBPA CEBPB CEBPD CEBPE CEBPG CEBPZ CHD6 CIC CLOCK CREB1 CREB3 CREB3L1 CREB3L3 CREB5 CREM CRX CSDE1 CTCF CUX1 CUX2 DACH1 DACH2 DBP DEAF1 DLX1 DLX3 DLX5 DMAP1 DMTF1 DNAJC1 DNAJC2 DOT1L DR1 DRAP1 DZIP1 E2F1 E2F2 E2F3 E2F4 E2F5 E2F6 E4F1 EBF1 EGR1 EGR2 ELF1 ELF2 ELF3 ELF4 ELF5 ELK1 ELK3 ELK4 EMX2 EN2 EP400 EPAS1 ERF ERG ESR1 ESRRA ESRRB ETS1 ETS2 ETV1 ETV3 ETV6 EZH1 EZH2 FIZ1 FLI1 FOS FOSB FOSL2 FOXA1 FOXA2 FOXA3 FOXC1 FOXE1 FOXF2 FOXJ3 FOXK2 FOXL2 FOXM1 FOXN3 FOXO1 FOXO3 FOXO4 FOXP1 FOXP2 FOXP3 FOXP4 GABPA GATA1 GATA2 GATA3 GATA4 GATA5 GATA6 GATAD2A GATAD2B GCM1 GFI1 GFI1B GLI1 GLI3 GMEB1 GMEB2 GRHL1 GRHL2 GRHL3 GSC2 HAND1 HAND2 HES1 HES6 HEY1 HEYL HHEX HIC2 HIF1A HIF3A HINFP HIVEP1 HIVEP2 HIVEP3 HLF HMG20A HMG20B HMGA1 HMGA2 HMGB2 HMGN3 HMGXB4 HNF1A HNF1B HNF4A HNF4G HOMEZ HOXA10 HOXA11 HOXA13 HOXA3 HOXA5 HOXA7 HOXA9 HOXB13 HOXB3 HOXB4 HOXB6 HOXB7 HOXB8 HOXB9 HOXC10 HOXC13 HOXC4 HOXC8 HOXC9 HOXD10 HOXD11 HOXD12 HOXD13 HOXD4 HOXD9 HSF1 HSF2 HSF4 IKZF1 IKZF2 IKZF3 IKZF4 IKZF5 IRF1 IRF2 IRF3 IRF4 IRF5 IRF8 IRF9 ISL1 JAZF1 JDP2 JUN JUNB JUND KLF12 KLF13 KLF16 KLF2 KLF3 KLF4 KLF5 KLF7 KLF9 LEF1 LHX2 LHX3 LHX4 LHX9 LMX1B LYL1 MAF MAFB MAFF MAFG MAFK MAX MAZ MECOM MEF2A MEF2C MEF2D MEIS1 MEIS2 MEOX1 MEOX2 MIER1 MITF MLX MLXIP MLXIPL MNT MRPL28 MSX1 MSX2 MTA1 MTA2 MTA3 MXD1 MXD3 MXD4 MXI1 MYB MYBL1 MYBL2 MYC MYCL MYCN MYF6 MYOD1 MYOG MYT1 NAB1 NAB2 NEUROD1 NEUROD2 NEUROD6 NFAT5 NFATC1 NFATC2 NFATC3 NFATC4 NFE2L1 NFE2L2 NFIA NFIB NFIC NFIL3 NFIX NFKB1 NFKB2 NFKBIA NFKBIB NFKBIE NFRKB NFYA NFYB NFYC NHLH1 NHLH2 NKX2-1 NKX2-2 NKX2-3 NKX2-5 NKX2-8 NKX3-1 NOC4L NOTCH1 NOTCH2 NOTCH3 NOTCH4 NPAS2 NPAS4 NR0B1 NR0B2 NR1D1 NR1D2 NR1H2 NR1H3 NR1H4 NR1I2 NR1I3 NR2C1 NR2C2 NR2E3 NR2F1 NR2F2 NR2F6 NR3C1 NR3C2 NR4A1 NR4A2 NR4A3 NR5A1 NR5A2 NR6A1 NRF1 NRK OLIG2 OLIG3 ONECUT1 OSR1 OTX1 OTX2 PAX1 PAX2 PAX3 PAX5 PAX8 PAX9 PBX1 PBX2 PBX3 PDX1 PHOX2A PITX1 PITX2 PKNOX1 PKNOX2 PLAG1 PLAGL2 POU2AF1 POU2F1 POU2F2 POU2F3 POU3F1 POU3F2 POU3F3 POU3F4 POU4F1 POU4F2 PPARA PPARD PPARG PRDM1 PRDM16 PROX1 PRRX1 PRRX2 PTF1A RARA RARB RARG RAX RB1 RBL1 RBL2 RBPJ REL RELA RELB RERE REST RFX1 RFX2 RFX3 RFX4 RFX5 RFX6 RFXANK RLF RORA RORB RORC RREB1 RUNX1 RUNX2 RUNX3 RXRA RXRB RXRG RYBP SALL1 SATB1 SATB2 SIM1 SIM2 SIX1 SIX2 SIX3 SIX4 SIX5 SIX6 SKI SKIL SMAD1 SMAD3 SMAD4 SMAD5 SMAD9 SMARCA1 SMARCA5 SMARCC1 SMARCC2 SMARCE1 SOX1 SOX10 SOX13 SOX17 SOX18 SOX2 SOX3 SOX30 SOX4 SOX5 SOX6 SOX7 SOX8 SOX9 SP1 SP2 SP3 SP4 SPDEF SPIB SREBF1 SREBF2 SRF SSRP1 STAT2 STAT3 STAT4 STAT5A STAT5B STAT6 TADA2A TAL1 TBP TBPL1 TBR1 TBX19 TBX2 TBX3 TBX4 TBX5 TCF12 TCF20 TCF21 TCF3 TCF4 TCF7L1 TCF7L2 TCFL5 TEAD1 TEAD2 TEAD3 TEAD4 TEF TERF1 TERF2 TERF2IP TFAM TFDP1 TFDP2 TGIF1 TGIF2 THRA THRB TLX1 TOX2 TOX4 TRERF1 TRPS1 TSC22D3 TSC22D4 TTF1 TUB TULP2 TWIST1 TWIST2 UBP1 UBTF USF1 USF2 VDR VSX2 WIZ WT1 XBP1 YBX1 YEATS4 YY1 ZBTB11 ZBTB16 ZBTB17 ZBTB18 ZBTB2 ZBTB24 ZBTB38 ZBTB43 ZBTB44 ZBTB45 ZBTB48 ZBTB7A ZBTB7B ZEB1 ZEB2 ZFHX3 ZFP2 ZFP91 ZFPM1 ZFPM2 ZHX1 ZHX2 ZHX3 ZIC1 ZIC2 ZNF148 ZNF24 ZNF276 ZNF287 ZNF329 ZNF335 ZNF354A ZNF384 ZNF397 ZNF446 ZNF451 ZNF518A ZNF521 ZNF592 ZNF593 ZNF609 ZNF646 ZNF652 ZNF653 ZNF655 ZNF7 ZNF76 ZNF821 ZSCAN21 ZXDC

Column: ncomms15089-s6.xlsx-PPIs_in_tissues-GeneSymbol_A
Caption: Supplementary Data 5TF interactions in each adult tissue and top 30 differentially expressed TFs. Related to Figure 6
Genes (361): AEBP1 AHR AHRR ALX4 AR ARID1B ARID2 ARID3A ARNT ASCL3 ATF1 ATF2 ATF3 ATF4 ATF7 BACH1 BACH2 BARX2 BATF BATF3 BAZ2A BCL11A BCL11B BCL6 BCL6B BDP1 BHLHA15 BHLHE40 BHLHE41 BMAL1 BMAL2 BNC2 BPTF CBX2 CDX1 CDX2 CEBPB CEBPD CEBPE CEBPG CEBPZ CREB1 CREB3 CREB3L1 CREB5 CREM CTCF DACH1 DBP DLX1 DLX5 DR1 DRAP1 E2F1 E2F2 E2F3 E2F4 E2F5 E2F6 E4F1 EBF1 EGR1 ELF1 ELF2 ELF3 ELF4 ELK1 ELK3 ELK4 EN2 EP400 EPAS1 ERG ESR1 ESRRA ETS1 ETS2 ETV1 ETV6 FLI1 FOS FOSB FOSL2 FOXA1 FOXA2 FOXF2 FOXM1 FOXO1 FOXO3 FOXO4 FOXP1 FOXP3 FOXP4 GABPA GATA1 GATA2 GATA3 GATA4 GATA5 GATA6 GLI3 GMEB1 GMEB2 GRHL1 GRHL3 HAND1 HAND2 HES6 HEY1 HEYL HHEX HIF1A HIF3A HLF HMGA1 HMGA2 HNF1A HNF1B HNF4A HNF4G HOMEZ HOXA10 HOXA13 HOXA5 HOXA9 HOXB13 HOXB7 HSF2 IKZF1 IKZF2 IKZF4 IKZF5 IRF4 IRF5 IRF8 ISL1 JAZF1 JDP2 JUN JUNB JUND KLF4 KLF5 LEF1 LHX2 LHX3 LMX1B LYL1 MAF MAFB MAFF MAFG MAFK MEF2A MEF2C MEF2D MEIS1 MEOX1 MEOX2 MIER1 MITF MLXIP MLXIPL MNT MSX1 MSX2 MTA1 MTA2 MXD1 MXD3 MXD4 MXI1 MYB MYBL2 MYC MYCL MYCN MYOD1 MYOG NAB1 NAB2 NEUROD1 NFAT5 NFATC2 NFATC3 NFATC4 NFE2L2 NFIB NFIC NFIL3 NFIX NFKB1 NFKB2 NFKBIA NFKBIB NFKBIE NFRKB NFYA NFYB NFYC NKX2-1 NKX2-3 NKX3-1 NOC4L NOTCH1 NOTCH2 NOTCH3 NOTCH4 NPAS2 NPAS4 NR0B1 NR0B2 NR1D2 NR1H2 NR1H3 NR1H4 NR1I2 NR1I3 NR2C1 NR2C2 NR2E3 NR2F6 NR3C1 NR3C2 NR4A2 NR5A1 NR5A2 OLIG2 OLIG3 ONECUT1 OTX2 PAX3 PAX5 PAX9 PBX1 PBX2 PBX3 PDX1 PHOX2A PITX1 PITX2 PKNOX1 POU2AF1 POU2F1 POU2F2 POU3F1 POU3F2 POU3F4 PPARA PPARD PPARG PRDM1 PROX1 PTF1A RARA RARB RARG RB1 RBL1 RBPJ REL RELA RELB RFX1 RFX2 RFX3 RFX4 RFXANK RORA RREB1 RUNX1 RUNX2 RUNX3 RXRA RXRB RXRG RYBP SALL1 SATB1 SIM1 SIX3 SKIL SMAD1 SMAD3 SMAD4 SMAD5 SMAD9 SMARCA5 SMARCC1 SMARCC2 SMARCE1 SOX10 SOX18 SOX2 SOX5 SOX7 SOX8 SOX9 SP1 SP2 SP3 SP4 SPDEF SPIB SREBF2 SRF SSRP1 STAT2 STAT3 STAT4 STAT5A STAT5B STAT6 TAL1 TBP TBX19 TBX2 TBX5 TCF12 TCF20 TCF21 TCF3 TCF4 TEAD1 TERF1 TERF2IP TFDP2 TGIF1 TGIF2 THRA THRB TLX1 TRERF1 TSC22D3 TWIST1 TWIST2 UBTF USF2 VDR WT1 XBP1 YBX1 YY1 ZBTB16 ZBTB17 ZBTB44 ZBTB7A ZEB2 ZFHX3 ZFPM1 ZFPM2 ZHX1 ZHX2 ZIC1 ZIC2 ZNF148 ZNF24 ZNF521 ZNF592 ZNF653 ZXDC

Column: ncomms15089-s6.xlsx-PPIs_in_tissues-GeneSymbol_B
Caption: Supplementary Data 5TF interactions in each adult tissue and top 30 differentially expressed TFs. Related to Figure 6
Genes (296): AHR ALX1 ALX4 AR ARNT ASCL1 ASCL3 ATF1 ATF2 ATF3 ATF7 BCL6 BHLHE40 BHLHE41 BMAL1 CBFB CEBPA CEBPB CEBPD CEBPE CEBPG CHD6 CLOCK CREB1 CREB3L1 CREB3L3 CREM CRX CTCF CUX1 DBP DLX5 DR1 DRAP1 E2F1 E2F2 E2F3 E2F4 E2F6 EBF1 EGR1 EGR2 ELF1 ELF3 ELK1 ELK4 EPAS1 ERG ESR1 ESRRA ETS1 ETS2 EZH1 EZH2 FLI1 FOS FOSB FOXA2 FOXO1 FOXO3 FOXO4 FOXP1 FOXP2 FOXP3 GATA1 GATA2 GATA3 GATA4 GFI1B GLI1 GLI3 GMEB1 GRHL2 GRHL3 HAND1 HAND2 HES1 HEY1 HHEX HIF1A HIVEP1 HIVEP2 HLF HMG20A HMGA1 HMGB2 HMGN3 HNF1A HNF4A HOXA10 HOXA11 HOXA13 HOXA3 HOXA5 HOXA7 HOXA9 HOXB4 HOXB6 HOXB7 HOXB8 HOXC13 HOXC4 HOXC8 HOXD10 HOXD11 HOXD12 HOXD13 HOXD4 HOXD9 HSF1 IKZF1 IKZF2 IKZF3 IKZF5 IRF1 IRF2 IRF3 IRF4 IRF9 ISL1 JUN JUNB JUND KLF5 LEF1 LYL1 MAF MAFK MAX MAZ MECOM MEF2A MEF2C MEIS1 MEIS2 MEOX1 MEOX2 MITF MLX MSX1 MSX2 MTA1 MYB MYC MYCL MYCN MYOD1 MYOG NEUROD1 NFATC2 NFE2L1 NFE2L2 NFIB NFIC NFIL3 NFIX NFKB1 NFKB2 NFKBIA NFKBIB NFKBIE NFYA NFYB NKX2-1 NKX2-2 NKX2-5 NKX3-1 NOTCH1 NOTCH4 NR0B1 NR0B2 NR1D1 NR1H2 NR1H3 NR1I3 NR2C2 NR2E3 NR2F1 NR2F2 NR2F6 NR3C1 NR4A1 NR4A3 NR5A1 NR5A2 NRF1 OLIG2 PAX1 PAX2 PAX3 PAX5 PAX8 PBX1 PBX2 PBX3 PDX1 PKNOX1 PLAG1 POU2F1 POU2F2 POU3F1 POU3F2 POU3F3 POU4F1 POU4F2 PPARA PPARD PPARG PROX1 PRRX1 PRRX2 RARA RARG RB1 RBL1 RBL2 RBPJ REL RELA RELB RFX1 RFX2 RFX3 RFX5 RFX6 RORA RUNX1 RUNX2 RUNX3 RXRA RXRB RXRG RYBP SATB1 SIM2 SIX1 SKI SKIL SMAD1 SMAD3 SMAD4 SMAD5 SMAD9 SMARCA5 SMARCE1 SOX10 SOX2 SOX5 SOX6 SP1 SP3 SP4 SREBF1 SREBF2 SRF STAT3 STAT4 STAT5A STAT5B STAT6 TAL1 TBP TBX5 TCF12 TCF3 TCF4 TEAD1 TEF TERF1 TERF2 TFDP1 TFDP2 TGIF1 THRA THRB TSC22D4 TTF1 TULP2 TWIST1 UBTF USF1 USF2 VDR YBX1 YY1 ZBTB16 ZBTB17 ZBTB43 ZEB1 ZFPM1 ZFPM2 ZHX1 ZHX3 ZNF329 ZNF446 ZNF76
